Paper: PMC6021239
Source: Rummagene, which extracts columns of genes from supplementary tables. Genes are given as human symbols even where the study used another organism, and not in the table's order.

Column: oncotarget-09-27736-s002.docx-0-
Caption: (e.g., GREB1, PGR, TIFF1), which were up-regulated due to estrogen (Supplementary Figure 3A and **Supplementary Table 2**)
Genes (28): RNF223 COL6A3 IGFBP4 SYNDIG1 C5AR2 CA12 TFF1 B3GNT6 WNT16 TUBA3E RSAD2 TUBA3D C3 PGLYRP2 KRT13 TH IFIT1 GRIK3 GREB1 HSPB8 SYTL5 TSKU HR CD22 CXCL8 PGR C9orf152 OAS2
